Gene lists read by software from the paper's tables and supplementary files (Rummagene). Names were converted to human gene symbols, whatever the organism studied; row order is not kept.

Genes (7): TLE4, RORA, ADRA1D, SGCD, PCLO, DACT3, FCGR3A
Column: NIHMS2041402-supplement-Supplementary_Material.pdf-2-Unnamed_2

Paper: PMC11734630
